Paper: PMC6914919
Gene lists read by software from the paper's tables and supplementary files (Rummagene). Names were converted to human gene symbols, whatever the organism studied; row order is not kept.

Column: BMRI2019-9287804.nxml--Gene
Caption: control for the other genes. Primers used to amplify the mRNAs are listed in **Table 2**  Primer sequences used for quantitative real-time polymerase chain reaction and gene cloningDLSTSLC25A1GAPDHCDK2CDK3CDK4Cyclin BCDKN1APPARγCSACLYDLDSDHAFHME1PCMDH1
Genes (16): ACLY, CDK2, CDK3, CDK4, CDKN1A, CS, DLD, DLST, FH, GAPDH, MDH1, ME1, PC, PPARA, SDHA, SLC25A1
